Paper: PMC9314400 (part 7 of 19)
Source: Rummagene, which extracts columns of genes from supplementary tables. Genes are given as human symbols even where the study used another organism, and not in the table's order.

Column: 41467_2022_31950_MOESM13_ESM.xlsx-ICG-001_vs_NC_edgeR_diff-gene_name
Caption: increased, and the internal texture became invisible (Fig. 3e). In addition, a low dose (**10**)  Supplementary Dataset 10
Genes (1592): AACS, ABCA1, ABCA2, ABCA3, ABCA9, ABCC3, ABCG2, ABHD6, ABLIM1, ACAN, ACAT2, ACCS, ACE, ACER2, ACKR4, ACLY, ACOT12, ACOX2, ACP5, ACSF2, ACSS2, ACTA2, ACTG1, ACTG2, ADA, ADAM12, ADAM19, ADAM23, ADAM33, ADAMTS19, ADAMTS2, ADAMTS5, ADAMTS6, ADAMTS7, ADAR, ADGRB2, ADGRD1, ADGRL4, ADH1A, ADH1B, ADH1C, ADM, ADM2, ADORA2A, ADORA2B, ADPRH, ADRB2, AEBP1, AFDN, AFMID, AGO2, AGTPBP1, AHRR, AIFM2, AJM1, AK4, AKAP1, AKAP19, AKIP1, AKNA, AKR1B1, AKR1C1, AKR1C2, AKR1C3, ALDH1A1, ALDH1L2, ALDH7A1, ALDOC, ALG11, ALPK2, ALPL, AMOT, AMOTL2, ANG, ANGPTL4, ANKHD1, ANKRD1, ANKRD33B, ANKRD35, ANKRD9, ANKS6, ANLN, ANP32A, ANXA5, ANXA6, ANXA7, AOPEP, AP1AR, APCDD1L, APLP1, APOD, APOE, APOL2, APOL6, AQP3, AR, AREG, ARHGAP12, ARHGAP22, ARHGAP24, ARHGAP35, ARHGEF2, ARHGEF25, ARHGEF28, ARID3A, ARL2, ARL2BP, ARMC7, ARPIN, ARRDC2, ARRDC3, ARSG, ARSI, ASB1, ASB13, ASB7, ASIC1, ASNS, ATF3, ATF6, ATP2A3, ATP2B4, ATP8B1, ATXN7, AUP1, AVEN, B3GNT8, B4GALT5, BACE1, BAHCC1, BAIAP2, BAIAP2L1, BAMBI, BASP1, BBC3, BCL2L2-PABPN1, BCL6, BEX1, BEX2, BHLHA15, BICRAL, BIRC3, BLVRB, BMAL2, BMI1, BMP1, BMP2, BMP6, BNC1, BOC, BRIX1, BST1, BTBD3, BTG1, BTG2, BTN2A2, C11orf96, C12orf75, C17orf67, C1GALT1, C1QTNF5, C1orf198, C1orf21, C1orf54, C22orf39, C3, C5orf34, C6orf62, C9orf72, CA5B, CADPS, CADPS2, CALD1, CALR, CAMK1D, CARD10, CASK, CAV1, CAVIN2, CBLL1, CBS, CBX4, CBX5, CBX8, CCDC102A, CCDC122, CCDC28A, CCDC57, CCDC80, CCDC91, CCDC93, CCIN, CCL2, CCL20, CCL7, CCL8, CCN5, CCN6, CCNA2, CCNB1, CCND2, CCNG2, CCNI, CCNJ, CCPG1, CD200, CD248, CD302, CD55, CD58, CD68, CD74, CD81, CDC20, CDC42EP2, CDC7, CDCA2, CDCA7L, CDCP1, CDH24, CDK2AP2, CDKN1A, CDKN2C, CDKN2D, CDT1, CDYL2, CEACAM19, CEBPB, CEBPG, CELF2, CELF6, CELSR1, CEMIP, CEND1, CENPF, CENPO, CENPW, CEP120, CEP15, CEP250, CEP57, CERCAM, CFAP68, CFAP97, CFB, CFD, CFH, CFHR1, CGRRF1, CH25H, CHAC1, CHAC2, CHAMP1, CHD3, CHI3L1, CHI3L2, CHLSN, CHML, CHMP1B, CHRM2, CHST12, CIMAP1B, CISD2, CLCA2, CLDN1, CLDN15, CLGN, CLIC3, CLIP3, CLIP4, CLMP, CLP1, CLSTN2, CLU, CMPK2, CMYA5, CNN1, CNN2, CNNM2, CNOT9, CNPY4, CNTNAP1, COL11A1, COL12A1, COL13A1, COL14A1, COL15A1, COL1A1, COL1A2, COL21A1, COL27A1, COL3A1, COL5A1, COL5A2, COL5A3, COL6A1, COL7A1, COLEC12, COPS7A, COPZ2, CORO2B, CORO7-PAM16, COXFA4L2, COXFA4L3, CPA4, CPE, CPEB2, CPLANE2, CPNE8, CPT1A, CPVL, CPZ, CRABP2, CREB3L1, CREB3L2, CREBRF, CRELD1, CRISPLD1, CRISPLD2, CRYAB, CSDC2, CSF3, CSGALNACT1, CSPG4, CSRNP1, CSTA, CTC1, CTH, CTNNAL1, CTSF, CTSK, CTSL, CXCL10, CXCL11, CXCL12, CXCL16, CXCL2, CXCL3, CXCL6, CXCL8, CXXC5, CYB5A, CYFIP2, CYLD, CYP19A1, CYP27A1, CYP2S1, CYP7B1, CYSTM1, CYTL1, DACT3, DCAF17, DCLK2, DCLRE1A, DCLRE1C, DCN, DDHD1, DDIT3, DDIT4, DDX60, DENND2B, DENND4C, DENND6B, DES, DGKH, DGKI, DHRS1, DIO3, DIPK1A, DIRAS3, DIXDC1, DLC1, DLX2, DLX3, DMKN, DNAJB9, DNAL1, DOCK10, DOK4, DPP4, DPP9, DPY19L3, DPYD, DRAM1, DUSP4, DYRK1A, DYRK3, DZIP1, E2F1, E2F7, EBAG9, EBF2, EBI3, ECM2, ECT2, EDEM1, EDEM2, EDNRA, EEF2, EEF2KMT, EEIG1, EFEMP1, EFEMP2, EFNB2, EFS, EGFL7, EGFLAM, EGR2, EID3, EIF2S2, EIF4EBP1, ELF2, ELFN1, ELFN2, ELK3, ELK4, ELL, ELN, ELOVL2, ELOVL5, ELOVL7, EME2, EMILIN1, ENAH, ENPP2, ENTPD5, ENTPD6, EPB41L1, EPDR1, EPG5, EPGN, EPHA2, EPHA4, EPHX1, EPRS1, ERBB2, EREG, ERN1, ERV3-1, ESM1, ETV1, ETV4, ETV5, EVI2B, EVL, EXOSC5, EXOSC6, EYA2, EYA4, F10, FABP3, FADS1, FADS2, FAM110B, FAM117B, FAM162B, FAM167B, FAM171A2, FAM20A, FAM241A, FAM3C, FAM43A, FAM43B, FAR2, FARP2, FAS, FASN, FBLIM1, FBLN1, FBLN2, FBLN5, FBN2, FBXL14, FBXL20, FBXO33, FCHO2, FDPS, FEM1A, FER1L6, FGD4, FGFRL1, FHL1, FHL3, FHOD1, FHOD3, FICD, FJX1, FKBP4, FLNC, FLRT2, FLRT3, FLT1, FLYWCH1, FMNL2, FMO4, FMOD, FNDC10, FOLR3, FOXC1, FOXC2, FOXD4, FOXF1, FOXK1, FOXL1, FOXM1, FOXN2, FOXO1, FOXO4, FOXQ1, FOXRED2, FRAT1, FRAT2, FRZB, FSCN1, FST, FUCA1, FZD2, FZD5, FZD7, FZD8, GAB2, GADD45A, GADD45B, GAL3ST4, GALNT12, GALNT13, GALNT2, GALNT5, GARS1, GAS1, GAS6, GBP1, GBP2, GCAT, GCLC, GDAP2, GDF11, GDF15, GDNF, GDPD5, GFRA1, GGH, GGT5, GHDC, GHITM, GHR, GJC2, GJD3, GLA, GLI1, GLI3, GLIPR1, GLIPR2, GLMP, GLS, GLT8D2, GOLPH3L, GOT1, GPAT3, GPBP1L1, GPC4, GPCPD1, GPER1, GPM6B, GPN3, GPR3, GPR39, GPRC5B, GPRIN1, GPX3, GPX7, GPX8, GREM2, GSAP, GSE1, GSK3B, GSN, GSTA4, GSTM2, GSTM3, GSTO1, GTPBP2, GUCY1B1, GXYLT2, GYG2, GYS1, H1-0, H1-2, H2AC18, H2AC19, H2AC25, H2AC8, H2BC12L, H2BC21, H2BC4, H3C10, H4C14, HACD1, HACD4, HAPLN3, HAUS2, HAX1, HBB, HEBP2, HECA, HELZ2, HEPH, HERC5, HERC6, HERPUD1, HES1, HFE, HGF, HIBADH, HINT2, HINT3, HIPK1, HIVEP2, HJURP, HK2, HMCN1, HMGA1, HMGCR, HMGCS1, HMOX1, HMX3, HOXA9, HOXD11, HOXD9, HSD11B1, HSD3B7, HSPA12A, HSPA13, HSPA14, HSPA2, HSPA4L, HSPA5, HSPA9, HSPB6, HSPB7, HSPBAP1, HSPE1-MOB4, HTR7, IARS1, ICAM1, ICOSLG, ID1, ID4, IDH2, IDI1, IER5, IER5L, IFFO2, IFI27, IFI27L1, IFI44, IFI44L, IFIH1, IFIT1, IFIT2, IFIT3, IFRD1, IFT122, IGFBP3, IL11, IL11RA, IL13RA2, IL17D, IL1A, IL1R1, IL20RB, IL33, IL4I1, IL4R, IL6, IL7R, IMPA2, ING1, INHBE, INKA2, INO80B, INSIG1, INSR, INTS7, IPMK, IQCJ-SCHIP1, IRAG1, IRAK1, IRF2BPL, IRF7, IRF9, IRS1, IRS2, ISG15, ISL2, ISYNA1, ITGA2, ITGA7, ITGBL1, ITM2C, ITPKA, ITPKB, ITPRIP, JADE2, JAG1, JAK2, JAZF1, JMY, JOSD1, JPT1, JPT2, JUNB, KANSL1L, KAT2B, KBTBD2, KBTBD7, KCMF1, KCND2, KCNG1, KCNJ2, KCNMA1, KCNS3, KCNT2, KCTD15, KDELR3, KDM6B, KDM7A, KHDRBS3, KIAA0319, KIAA0930, KIAA1671, KIAA1755, KIF13B, KIF4A, KITLG, KLF10, KLF11, KLF12, KLF13, KLF15, KLF16, KLF2, KLF3, KLF4, KLF5, KLF9, KLHDC7B, KLHL11, KLHL21, KLHL24, KLHL36, KMT2A, KREMEN1, KRT19, KRT34, KRTAP1-1, KRTAP1-3, KRTAP4-12, KYNU, LAMA2, LAMA4, LAMB1, LAMB2, LAMP3, LARGE1, LARS1, LASP1, LATS1, LAYN, LBH, LBP, LDHA, LEPR, LFNG, LGALS1, LIMK2, LIMS2, LIN52, LMCD1, LMO4, LMO7, LMOD1, LNPEP, LONP1, LONRF1, LOX, LOXL1, LOXL2, LOXL3, LOXL4, LPXN, LRIG1, LRIG2, LRIG3, LRP5, LRRC15, LRRC17, LRRC24, LRRC3, LRRC32, LRRC45, LRRC49, LRRC58, LRRC8C, LRRN3, LRRN4CL, LSM4, LSS, LTB4R, LTBP1, LUM, LXN, LYPD1, LYPD3, LYSET, LZTS3, MAFG, MAGED1, MAGED4, MAGED4B, MAGEE1, MAGEH1, MALL, MAMDC4, MAMLD1, MAN1C1, MAP1LC3A, MAP1LC3B, MAP1LC3B2, MAP1S, MAP3K10, MAPK8IP3, MARCHF3, MARCHF4, MARCKSL1, MARS1, MARS2, MASP1, MAST4, MAT2B, MATN2, MATR3, MCL1, MCM7, MCOLN2, MCUR1, MDM2, ME2, MEDAG, MELTF, MEST, MET, METTL25B, METTL4, MEX3B, MFAP3L, MFAP4, MFHAS1, MGARP, MGP, MIA2, MIA3, MICAL3, MICALL2, MID2, MIDEAS, MIDN, MILR1, MIS18BP1, MKNK2, MMAB, MMP1, MN1, MNT, MOCOS, MORN4, MOSMO, MOXD1, MRFAP1, MRGPRF, MRPL30, MSH6, MSMO1, MSRB3, MT-ATP6, MT-ATP8, MT-CO3, MT-ND1, MT-ND2, MTARC2, MTHFD1L, MTHFD2, MTM1, MTMR4, MTURN, MVD, MVK, MX1, MX2, MXD1, MXD4, MXI1, MXRA8, MYBL1, MYH10, MYL9, MYLK, MYO18A, MYO1D, MYOC, MYORG, N4BP2, N4BP3, NAB2, NABP1, NABP2, NACAD, NAP1L3, NAP1L5, NARS1, NAV3, NBPF1, NCCRP1, NCOA2, NCOR1, NCR3LG1, NDC1, NEDD8-MDP1, NEFM, NEGR1, NEIL2, NES, NFASC, NFATC2, NFATC3, NFIB, NFIL3, NFIX, NFYC, NGF, NHERF2, NHSL1, NIBAN1, NIF3L1, NIPSNAP1, NKAPD1, NKAPL, NLGN1, NMB, NME4, NOG, NPAS1, NPTX1, NPTXR, NR1D1, NR1D2, NR2C2, NR2C2AP, NR4A1, NR4A2, NR4A3, NRBP2, NRCAM, NREP, NRG1, NRP1, NRP2, NRROS, NSDHL, NSMAF, NSUN4, NT5DC1, NTM, NTN4, NUDT4, NXN, NXPH4, OAS1, OAS3, OASL, OBSL1, ODC1, OLFML1, OLFML2B, OLFML3, OSGEPL1, OTUD1, P2RX7, P2RY11, P3H3, P4HA3, PALLD, PAPPA, PAPPA2, PAQR5, PAQR7, PARM1, PARP9, PATL1, PAWR, PBLD, PBXIP1, PCBD2, PCBP4, PCDHB3, PCDHGA2, PCDHGA6, PCDHGB3, PCDHGC5, PCGF5, PCK2, PCNA, PCNX4, PCOLCE, PCSK1, PCYOX1, PCYOX1L, PCYT2, PDE1C, PDE4B, PDE4D, PDE5A, PDE7B, PDF, PDGFD, PDGFRB, PDGFRL, PDIA3, PDIA4, PDIA5, PDK1, PDK2, PDK4, PDLIM1, PDP1, PDP2, PECR, PEDS1, PEG10, PELI2, PGAP1, PHB1, PHEX, PHF13, PHF3, PHGDH, PHLDA1, PI16, PID1, PIDD1, PIEZO2, PIGB, PIGZ, PIK3CB, PIK3IP1, PILRA, PIM2, PIM3, PITPNC1, PITPNM3, PITX2, PKDCC, PKIB, PKN2, PLA2G15, PLA2R1, PLAAT4, PLAU, PLAUR, PLCB3, PLCL2, PLD6, PLEKHA3, PLEKHB2, PLEKHF1, PLEKHH3, PLGRKT, PLPP7, PLSCR1, PLXNA3, PLXNC1, PLXND1, PMAIP1, PMF1-BGLAP, PMP22, PNP, PNPLA3, POC5, PODXL2, POGK, POGLUT2, POGLUT3, POLD3, POLH, POLR2M, POP1, POSTN, POU2F2, PPDPF, PPFIBP1, PPIC, PPIL6, PPM1A, PPM1D, PPM1K, PPM1L, PPP1R15A, PPP1R26, PPP1R3F, PPP2R2A, PPP4R3A, PPTC7, PRCD, PRELID3B, PRELP, PRKAR2B, PRKX, PROSER2, PRR11, PRRT3, PRSS12, PRSS3, PRSS35, PRUNE2, PSAT1, PSD3, PSMA6, PSME3, PSPH, PTBP2, PTER, PTGDR, PTGDS, PTGER1, PTGER4, PTGFRN, PTGIS, PTN, PTP4A1, PTPN12, PTPRG, PTPRN, PTPRU, PTRHD1, PTX3, PVR, PWWP2B, PXDC1, PXMP2, PYCARD, PYGB, PYROXD1, PYROXD2, PYURF, QARS1, QNG1, QPCT, QPRT, RAB11FIP1, RAB27A, RAB27B, RAB38, RAB39B, RAB5A, RAB7B, RAC3, RAD17, RAMP1, RANBP9, RAPGEF1, RAPH1, RARRES2, RASGRF2, RASL10B, RASL12, RASSF2, RASSF4, RB1CC1, RBM12, RBM33, RBM38, RCAN1, RCN3, RDH5, RECK, REEP2, RELL2, RFC5, RFX2, RFX5, RFX8, RGS2, RGS20, RGS4, RHBDD1, RHOBTB3, RIGI, RIN1, RIPOR2, RMDN3, RMND5A, RNASE4, RNASEL, RNF13, RNF144B, RNF150, RNF152, RNF19B, RNF214, RNF227, RNF24, RNF44, RNF6, RNGTT, RNH1, ROBO3, ROGDI, ROM1, RORA, RPAIN, RPGR, RPL22L1, RPL28, RPL36AL, RPP14, RPP25, RPS6KA2, RRAD, RRAGD, RRM2B, RSAD1, RSAD2, RSBN1L, RXFP1, RXRA, S100A4, S1PR3, SACK1D, SAMD11, SAMD9, SARNP, SAV1, SBSN, SBSPON, SCAI, SCARA3, SCARA5, SCD, SCG2, SCUBE3, SCX, SEC11C, SEC14L2, SEC23B, SEL1L, SEL1L3, SELENBP1, SELENOP, SEMA3B, SEMA3D, SEMA3F, SEMA5A, SEPTIN6, SEPTIN8, SERF2, SERINC5, SERP2, SERPINB9, SERPINE2, SERPING1, SERTAD1, SESN1, SESN3, SETDB2, SFR1, SFRP2, SFRP4, SGSH, SGSM2, SH3BGR, SH3BGRL, SH3BP1, SH3BP5, SH3KBP1, SHC3, SHLD2, SHMT2, SIAE, SIN3A, SINHCAF, SIX1, SIX4, SKIL, SLC14A1, SLC16A2, SLC16A3, SLC16A4, SLC16A6, SLC17A9, SLC19A2, SLC1A1, SLC1A4, SLC22A15, SLC22A17, SLC25A22, SLC25A25, SLC25A33, SLC25A37, SLC29A4, SLC2A10, SLC2A12, SLC33A1, SLC36A1, SLC38A1, SLC38A5, SLC39A8, SLC3A2, SLC40A1, SLC43A3, SLC45A1, SLC4A11, SLC68A1, SLC6A15, SLC6A9, SLC7A1, SLC7A11, SLC7A14, SLC7A2, SLC7A5, SLC7A8, SLC9B2, SLCO4A1, SLIT3, SLK, SLTM, SLX4IP, SMARCA1, SMARCD3, SMCHD1, SMCO4, SMIM10, SMIM10L2B, SMIM11, SMIM29, SMIM3, SMIM43, SMO, SMPDL3A, SNAI1, SNCAIP, SNTB1, SNX12, SOCS2, SOCS3, SOD3, SORT1, SOX8, SOX9, SP3, SPARC, SPATA18, SPEG, SPOCD1, SPON2, SPTLC3, SQLE, SRC, SRP9, SRPRB, SRPX2, SRRM3, SRSF7, SSH2, ST6GALNAC2, STAMBPL1, STARD4, STARD8, STC1, STEAP1B, STEAP2, STEAP3, STEAP4, STK24, STK38L, STK4, STOM, STX11, STX1A, SUGCT, SUMF2, SUN2, SUSD6, SVEP1, SVIP, SYNC, SYNE3, SYNGR1, SYNPO, SYNPO2, SYPL2, SYT1, SYT7, SYVN1, TAB3, TAC1, TAGLN, TARDBP, TARS1, TBC1D8, TBC1D8B, TBX15, TCAF1, TCAIM, TCEA1, TCF21, TCF7L1, TCF7L2, TCP11L2, TCTA, TDG, TEAD2, TEF, TENM1, TENM3, TENM4, TENT4B, TET3, TFAP4, TFB1M, TFPI2, TGFBRAP1, TGIF1, TGM2, THAP10, THBD, THBS2, THEMIS2, THNSL1, THSD1, THY1, TICAM1, TICAM2, TIFA, TIGAR, TIGD5, TIMM21, TIMP1, TIMP4, TINAGL1, TK1, TM7SF2, TMCC3, TMEM100, TMEM119, TMEM131L, TMEM132B, TMEM140, TMEM158, TMEM170A, TMEM170B, TMEM200C, TMEM204, TMEM205, TMEM209, TMEM233, TMEM255B, TMEM267, TMEM268, TMEM33, TMEM35A, TMEM45A, TMEM59L, TMEM97, TMEM98, TMOD1, TMOD2, TMT1A, TMT1B, TNFAIP2, TNFRSF10A, TNFRSF10B, TNFRSF10C, TNFRSF10D, TNFRSF11B, TNFRSF6B, TNFSF12, TNFSF13B, TNFSF15, TNFSF9, TNS1, TNS3, TOB1, TOP2A, TP53I11, TP53INP1, TPM1, TPM2, TPST1, TPX2, TRAPPC6B, TRIAP1, TRIB3, TRIM16, TRIM25, TRPC4, TSC22D1, TSC22D3, TSEN15, TSPAN10, TSSK6, TTBK2, TTC13, TTC39B, TTC7A, TTLL7, TUBA1A, TUBA4A, TUBB2A, TUBB2B, TUBB3, TUBE1, TUSC1, TXLNB, TXNIP, TYMP, UBA7, UBALD2, UBE2D4, UBE2Z, UBIAD1, UBN1, UBN2, UBQLN4, UCN2, ULBP1, ULK1, UMAD1, UNC119B, UNC5B, UNG, UPF3A, UPK3BL1, URGCP-MRPS24, USP12, USP18, USP36, UTRN, VASP, VCAN, VCL, VKORC1, VLDLR, VSIG10L, VTI1A, VTN, VWA5A, WASL, WDR37, WDR6, WHRN, WNK4, WNT16, WNT2B, WNT5A, WNT9A, WTAP, XAF1, XBP1, XIAP, XPC, XPO1, XPOT, XRCC4, ZBTB18, ZBTB37, ZBTB38, ZEB1, ZFAND2A, ZMIZ2, ZNF227, ZNF264, ZNF266, ZNF358, ZNF460, ZNF469, ZNF48, ZNF578, ZRANB1, ZSCAN16, ZSCAN30, ZSWIM5, ZXDB
